Gene lists read by software from the paper's tables and supplementary files (Rummagene). Names were converted to human gene symbols, whatever the organism studied; row order is not kept.

Genes (8): GHR, LRP1B, IGFBP2, NTRK2, EGFR, TFF3, NTRK3, KLRF1
Column: main.nxml--Total_association_of_RDW_with_all-cause_mortality
Caption: **Table 5**  Mediation of proteins on the association between RDW and all-cause mortality in adults without medical conditions (sorted by p-values in indirect association)EntrezGeneSymbolNTRK2KLRF1EGFRNTRK3GHRLRP1BIGFBP2TFF3

Genes (321): PGAM1, VEGFA, VWF, C5, HEMK2, UFC1, GSTP1, NBL1, AIP, CCL18, CBX5, PDE1A, TFF3, IL24, ENTPD3, KIR2DL4, FLT4, HSPD1, TNFRSF13B, SNCA, EDA2R, CRK, MMP9, FSTL3, CAMK2A, GCG, UBE2L3, ADAMTS15, S100A9, CA13, LAG3, COL18A1, CHIT1, VTA1, PPID, CDNF, PPIA, PTH, UNC5C, PRKCZ, SBDS, YWHAZ, SLITRK1, EIF4G2, CEBPB, TNFRSF8, SFN, ADGRE2, MST1R, XRCC6, ANXA6, EGF, CFP, EFNB3, CX3CL1, MMP1, BCL2L1, PON1, NPPB, ANXA1, FAM3D, MMP12, IL18BP, CTF1, CHST6, HNRNPA2B1, IL20, LEP, AIF1, PAFAH1B2, SFRP1, CFD, HSP90AB1, PSME1, HGF, ERP29, HAVCR2, SLPI, ACP1, RXFP1, TNFRSF1A, RSPO3, TPM4, CCL15, TNNT2, TNFRSF1B, RPS7, H3C1, IL17F, MAP2K4, CRLF2, ADCYAP1, PCSK7, PDGFA, EPB41, TIMP1, KRT18, MST1, VCAM1, FGFR1, PROS1, AGRP, SMOC1, RSPO2, SFTPD, CCDC80, PPIF, PPIE, IGFBP6, HSD17B10, SOD3, ANGPT2, PRDX1, ACY1, UBE2G2, FABP3, IL22, FLRT1, IL1B, CXCL6, SOST, SSRP1, CXCL12, ENO2, NCR2, KNG1, FUT5, CA1, S100A12, DYNLRB1, SERPINA3, EFNA4, CTSA, CAMK1D, TGFB1, AK1, STK17B, PLAUR, TFPI, CMA1, LCN2, APOE, CXCL10, SPON1, NTN1, NPPA, XPNPEP1, REN, KAT6A, PTN, NOTCH3, CCL28, IL6, CTSG, KYNU, TBP, ARPP19, PRTN3, TGFBI, MPO, KIR3DL2, JUN, PRSS2, IDE, CAMK2B, MMEL1, METAP2, ADAM12, DKK4, CA7, DSC2, PGD, GFRA1, CXCL11, CKB, CST5, ATP5PO, IGFBP7, CST7, GDF5, LTF, CCL17, MDK, C3, LGALS3BP, LCMT1, CCL25, H2AZ1, GCKR, CSF1, ALDOA, ANGPTL4, LTBP4, ADIPOQ, CFC1, NXPH1, CD59, PI3, ICOS, SPHK1, PES1, ARID3A, HMGB1, MAPK12, LGALS4, TNFRSF11A, H1-2, IL13, THBS2, TPM1, DKK1, NRXN3, GPI, FCN1, OSM, PPY, LDHB, PCSK9, PLA2G5, TKT, PAPPA, SOD1, FGF8, FTCD, ADAMTS5, LUM, CAT, BCAR3, CCL13, PRDX6, IBSP, NOG, CCN2, PPIB, CA9, ESD, DNAJC19, MAP2K2, H2BC21, EFEMP1, GZMA, PDIA3, CHGA, ACE2, POMC, FRZB, PAK5, CCL14, KPNA2, GFRA2, FLT3, RPS3, C9, VSIR, MMP16, BPI, HK2, ISG15, FLRT2, IGFBP5, PLA2G2A, ANXA2, PAK6, ERAP1, IGFBP2, OLR1, UBB, HSPB1, PYY, EEF1B2, NOTCH2, APOM, CHRDL1, FCGR3B, PDGFB, NLGN4X, CST3, TPO, FCN2, SHBG, YES1, EGFR, GDF15, NMT1, CCL23, MMP17, CD22, BDNF, MDM2, RPS27A, CNDP1, EPHB2, CTSB, KPNB1, BCL2, ABL2, STC1, STIP1, EIF5A, METAP1, CLU, IFNL1, F7, CA3, CXCL13, PIANP, NTRK1, TGFB2, FST, MPL, ATP5F1B, HTRA2, IL4, PRSS22, B2M, EIF4EBP2, LRPAP1, ESR1, TOP1, CXCL1, KLRK1
Column: mmc1.xlsx-Appendix_Table_2a-Unnamed_2

Genes (177): IL5RA, FCGR2A, IL27RA, PGK1, PDE4D, HPGD, CDH15, SELL, CD84, CD200, PLXNC1, EPHB4, BOC, TLR2, F9, CDON, LILRB1, ROBO2, IL36R, IL1RAPL2, IL6ST, IL13RA1, INSR, LIFR, ROR1, TNFSF18, PFDN5, C2, TIE1, OPCML, SEMA6B, RAD51, CTSF, SPOCK2, SEMA5A, HS6ST1, IMPDH1, CTSC, CCL8, IGF2R, IDS, BCAM, CSF1R, TXNDC12, COLEC12, TNFSF11, CD207, ALCAM, ADAMTS13, WFIKKN1, CD63, CNTN4, TYK2, AHSG, ENTPD5, AMH, LSAMP, CADM1, HDGFL2, MRC2, PDGFRA, TNFSF9, NOTCH1, FETUB, ENTPD1, IL10RA, SIGLEC1, CHL1, EFNA3, IL17RD, FCGR1A, CNTN5, CNTN2, IL1RAP, EIF5, FER, RGMA, PRSS27, TEK, FGF17, IL17RC, ASAH2, INHBA, KLK8, MSTN, HSPA1A, TK1, SPOCK1, WNK3, MAP2K1, EPHA5, TNC, CPB2, FAM107B, FAP, SLITRK5, TFF1, IMPDH2, TNFSF8, C5, GPC3, BIRC7, ECE1, LYPD3, PPP3R1, HCK, DBNL, SIGLEC7, ARSA, MASP1, EFNB2, GPD1, EPHA1, BMPER, GPT, IL19, ERBB3, CD33, LILRB2, ICAM2, KDR, MAPKAPK2, PRKCI, BMP1, ADAM9, AFM, C1R, DHH, IGF1R, FLRT3, EDAR, IL10, RPS6KA3, CA4, MFGE8, TFF2, SERPIND1, AURKB, MICA, TNFSF4, SERPINE2, OCIAD1, LY9, NTRK2, LGMN, ICAM5, EFNA5, APOD, PRKCG, STX1A, HRG, NRP1, TNFRSF21, LEPR, ENG, DKKL1, STK16, C3, MB, BCL2A1, CTSS, IL20RA, LTA4H, DCTN2, L1CAM, MSLN, LRIG3, F10, PLA2G1B, WIF1, IL1R1, CD200R1, WFIKKN2, SEMA6A, PROC, BGN, ABL1
Column: mmc1.xlsx-Appendix_Table_2b-Unnamed_2

Genes (1219): ISLR2, MICB, LTA, ADGRE2, LGALS7, PDE3A, CNTF, PLA2G10, EDA, ANK2, BMP1, LRPAP1, SEZ6L2, IL24, IL5, FGFR1, CAST, EPHA1, SPOCK1, IL10RA, SPHK1, CCL28, PIANP, IFNGR2, EIF4H, SECTM1, CCL19, FST, NEGR1, MPL, IFNL2, GPC2, NTF3, KEAP1, PLAT, SERPINA10, EIF5, SGTA, PRKCB, TNFRSF1A, CCN4, MAPK12, ERBB3, FLRT2, BIRC5, STK17B, CCL27, PFDN5, POR, CD27, IBSP, PSMA6, PLAUR, HS6ST1, PPID, FAM3D, PDE11A, COMMD7, FCN1, TNFRSF10A, INSR, LGALS3, HBEGF, CFB, BCL2, MEPE, ICAM5, GPC5, MRC1, GZMA, IL17B, PPP3R1, SELE, MYBPC1, ADSL, PIAS4, IL17RC, HRG, RPS3A, UNC5C, VSIR, CA10, IL36R, SLAMF7, PDCD1LG2, METAP1, IL20, SNX4, CMA1, CDH2, SCARF2, AZU1, DBNL, BMX, DLL1, SEMA6B, HK2, CXCL5, RET, GOT1, NRG1, ENPP7, IL34, EPHB4, RPS6KA3, XCL1, IGFBP3, IL3RA, RPS7, AKR1A1, IL13, CAMKK1, HAMP, ULBP2, CST7, TGFBI, CD63, PIGR, CD200R1, DAPK2, LDLR, IGF1, RAC3, LTBR, SIGLEC1, TIMP2, CCL2, SNCA, DKK3, GPI, GSTA3, TNFRSF14, EIF4G2, IL1RAPL2, CLEC4M, CCDC80, MCL1, ATP5F1B, DLL4, AGR2, IL1R2, CDC37, TEK, EPHA10, CTSA, SHBG, KPNB1, LGMN, PROK1, PTPN6, NSFL1C, FGF10, TNFRSF10D, CKAP2, CFI, DUSP3, EFEMP1, AKT2, SNAP25, UCHL1, AMIGO2, PRKCG, MAPK9, CSRP3, BMP6, PRKACA, IFNA2, PSMA2, IL6ST, TYRO3, MATN2, PRKCA, JAM2, CCL26, FLRT1, HSP90AB1, FABP5, KIRREL3, TOP1, APOL1, HSD17B10, OLFM4, KLKB1, COL8A1, CFH, FGF19, CD40LG, MAPK14, BOC, MET, AFM, MAPKAPK2, APOD, MUC1, GDF5, KLK3, PPIB, FCAR, STIP1, F10, CHI3L1, MAPK1, SPINT2, MMP7, PTH, KRAS, PRSS1, CTSG, PSPN, NBL1, TNFRSF17, CTLA4, HNRNPAB, FSTL1, EPS15L1, IL11, IFNA10, GRB2, CST5, STX1A, NTN4, TNNT2, IL19, POMC, HAT1, CD80, IL1R1, RAD51, CRYZL1, CA1, BCAR3, CCL17, CDH12, PLA2G1B, PGM1, PLCG1, ICAM1, IL10RB, RSPO4, EPHB6, BMPR2, CSF3, XRCC6, XPNPEP1, TNFRSF13C, FCN3, CEBPB, MAP2K2, ETHE1, PLK1, YWHAQ, MATN3, GCG, BRF1, BCAN, PARK7, CD70, SERPINA5, CA4, ICAM2, CA7, NID1, CPE, FN1, SPON1, KLK7, ADGRG5, UFC1, DDX19B, FAM3B, WNT7A, EDA2R, SELP, ENTPD3, ERBB2, GRN, SOD1, LPO, FGF4, NTF4, FCGR2B, IL12RB2, CHIT1, ESAM, NAMPT, HDGFL2, ATP5PO, SFRP1, IGFBP5, C9, CASP3, NTN1, SRC, S100A6, NRCAM, DCTPP1, KLK11, BGLAP, CAT, EREG, NCR1, CLEC1B, LRP1B, ISG15, CTF1, DYNLRB1, DKKL1, SLITRK1, CRTAM, YWHAZ, HSPD1, CYCS, NTRK3, ESR1, UNC5D, AMN, LEP, IMPDH1, CCL11, AURKA, ECM1, HPGD, GPD1, FLT3, C2, GREM1, IL23R, IFNB1, FTCD, LGALS9, CA2, ENO2, IL17RB, DCTN2, TNFSF11, KIT, CAMK1, ANXA6, PGAM1, IMPDH2, ICAM3, GPC3, CRELD1, IDS, FCER2, TYK2, HSD17B1, HMGCR, MPO, TACSTD2, VIP, HGF, AIMP1, PLAU, CKM, MMP8, EFNA2, NUDCD3, SERPING1, MMP3, SELL, PDE5A, KLK5, EFNA5, TBP, PKM, F11, ADIPOQ, TFF2, TPSG1, INHBA, MMP1, C1QBP, PRDX1, PPIA, COLEC11, SERPINC1, NCK1, ANGPTL3, CTSZ, CXCL1, EFNB1, CLC, DYNLL1, NID2, SSRP1, NLGN4X, FGF8, PIK3CG, SH2D1A, SCGB2A1, CCL20, OPCML, STK16, DDC, TNFRSF6B, CDH3, SMPDL3A, NRXN1, KLK8, NMT1, DSG1, PTPN1, IL18RAP, IRF1, LYN, CDH6, TXNDC12, FAP, FCN2, ACVR1B, PAFAH1B2, LGALS2, LCN2, IL1RAP, CD163, AURKB, IGF2R, PSME1, ANG, BMP7, TNFSF18, F9, TNFSF12, IGFBP2, FLT4, PRSS2, CRK, CD83, PCSK7, IL3, COLEC12, WNK3, HSPA8, GDF2, TG, MASP1, GNLY, PAK5, RGMA, KPNA2, BSG, ADAM12, NPPA, KLK12, KLK14, CCL3L1, FGF6, CRLF2, GCKR, TIMP1, HTRA2, PLG, CSK, TNFSF9, AGT, IL10, MMEL1, CCL1, PYY, LYVE1, IL2, HGFAC, HHLA2, SCARB2, FGF2, SNRPF, UBE2N, IL16, IL13RA1, LYZ, SST, PTEN, GHRL, MAPT, SCARF1, PAPPA, KDR, CSF2, SOD3, ACP5, HSPA1A, PGF, BCL2L1, CD209, TGFB1, COL18A1, F5, PLA2G2E, LIFR, NXPH1, IL37, STC1, PSME3, LCMT1, CST2, EGFR, ANGPT4, TNFRSF10B, PPIF, SERPINA6, SMAD3, MMP14, EPO, CST1, ARSB, LTA4H, HMOX2, IFNA7, TAGLN2, CHST2, STUB1, GRAP2, TK1, HIPK3, FGF17, WFIKKN2, AFP, GDF15, PRDX6, IGFBP7, SIGLEC7, H2AC25, HIBADH, FOLH1, TFF1, IL22RA1, FGFR2, FABP1, MSN, PES1, GDI2, TNFRSF9, ENTPD1, PDE2A, JAM3, PRTN3, NGF, EHMT2, SIRPA, PTPN2, KRT18, DSC3, CLIC1, HCK, TYMS, SPHK2, ENTPD5, KIR2DL4, EEF1B2, ALB, IL2RA, IFNGR1, MBL2, FSTL3, AMH, CD47, LILRB1, ABL2, RARRES2, FETUB, MAPK3, MBD4, TPT1, AIP, NPPB, VEGFA, CYP3A4, CALR, NME2, VEGFD, MST1, AGER, JAG1, CD200, P4HB, ULBP3, IGFBP6, VEGFC, RPS27A, SPARC, MAPK11, GAPDH, TEC, TNFSF14, CHGA, FGF20, IL18R1, IL22RA2, RAC1, HAVCR2, H1-2, SIRT2, CDH15, ADAMTS15, TGM3, ANXA1, BCL2A1, CHEK1, CDNF, CRISP3, KIR3DL2, SIGLEC9, COL23A1, BCL6, TMPRSS15, IL22, IL15RA, TNFRSF11A, L1CAM, TPSB2, SERPINF2, S100A4, KAT6A, NOG, BPI, PDGFA, CDH5, IL1A, RGMB, DDR2, LYPD3, GSN, CD177, SFN, EFNA3, KLRK1, CD93, DPT, IL36A, MMP10, CPNE1, VAV1, ANXA2, EFNB3, ASAH2, CXCL8, CFC1, PGK1, ANP32B, PROC, TNNI3, ELANE, TFPI, CST3, GRP, CCL18, CD38, EPHB2, CCL3, MICA, SPINT1, JAG2, BMPER, ACE2, FGF16, LRP8, BMPR1A, SEMA6A, DKK1, CSF3R, NME1, UBE2G2, PDXP, SFTPD, TNFRSF4, SPARCL1, PRSS3, SAA1, CSF1, CHST6, LBP, CD48, VCAM1, NRG4, IL20RA, DDR1, MSTN, CD274, MDM2, RAN, CRP, S100A12, AREG, TNFRSF19, APOM, TSLP, BCAM, HNRNPA2B1, GP6, TGFB2, APOB, MDK, PTPN11, GSTP1, REN, CDH1, CXCL11, RNF43, BIRC7, MDH1, KREMEN2, CFD, KLK13, STAT1, CA9, RSPO2, CD22, FLRT3, USP25, LCORL, CHST15, CSNK2A1, BTC, MAP2K1, CHL1, NTRK1, GDF9, MMP2, SIGLEC6, EPHA5, TNFRSF13B, FLT3LG, RPS3, PEX5, PRL, UBE2L3, CD4, ADCYAP1, MAP2K3, CHRDL1, ESM1, PTN, ARID3A, CD86, AHSG, HJV, COTL1, PTGS2, SORCS2, CCL14, MED1, CLEC7A, NR1D1, ROBO2, INS, C5, GP1BA, REG1A, MAPK13, MAPKAPK3, GRK2, GPT, TNC, IFNAR1, PIM1, IL36B, CCL22, IL17RA, AKR7A2, IL7R, CCL23, SHH, SOST, CDON, ICOS, CLU, IL9, OSM, TGFBR2, TP53, MMP12, BGN, THBS2, PRDX5, BIRC3, EIF4A3, NOTCH3, MRC2, ANGPT1, FGF12, TNFSF8, NR3C1, CCL25, AGRP, PLA2G7, ARTN, CTSB, TNFRSF21, STAT6, IDUA, TIMP3, ICOSLG, ANGPTL4, SOD2, ALDOA, CCL16, FCRL3, SEMA3A, CASP2, CD300C, KIR3DS1, AK1, HDAC8, THBS1, LY86, TGFB3, NACA, FGFR4, TNFRSF8, IGFBP1, F2, TBK1, CBX5, IL17D, PTK6, REG4, OMD, PA2G4, ESD, FYN, VTN, IL25, SUMO3, CD207, ADAMTS13, S100A7, BCL2L2, TNFRSF18, PECAM1, TLR4, PDE7A, SMOC1, IL1RN, JUN, KIF23, CCL8, NOTCH1, NCR3, LRRTM3, PSMD7, BTK, SIGLEC14, PCSK9, CFP, SERPINA4, SBDS, ZNRF3, FUT3, CD33, NAAA, ERP29, MAP2K4, EPHA3, MB, PROS1, C3, FAS, ROBO3, DIABLO, IL6, SET, IFNG, MYC, CAPG, CDC42BPB, SPOCK2, FGFR3, GDNF, CFL1, GH1, ADAMTS4, FCGR1A, TKT, PDE9A, APP, IL17A, C1R, TLR2, DPP7, PPIE, MSLN, KNG1, CCL7, CHEK2, PON1, GPNMB, SLAMF6, KLK6, LUM, EFNB2, MAPKAPK5, MSR1, BAD, HMGN1, UBB, MMP16, CTSH, TGFBR3, UBC, HNRNPK, TIE1, TPO, PGD, DCN, NCR2, CCL24, RNASEH1, TNFAIP6, CNTFR, WFIKKN1, HAAO, TPM2, GFAP, ASGR1, PTK2, IL27RA, PI3, MMP9, SERPINA3, CCL21, CD109, CNTN4, LGALS8, ECE1, KLRF1, IGF1R, SPTAN1, CLEC11A, EFNA4, CD55, TPM4, CD244, ULBP1, CXCL16, RSPO3, FER, TNFSF4, METAP2, MAPK8, GPC6, PDE4D, CCL5, FGF1, FAM107B, IL1B, F7, FRZB, UFM1, PDIA3, GZMH, RBP4, PGLYRP1, CHKB, KLK4, SERPINA7, CADM1, TNNI2, LRRK2, CFHR5, PRSS27, CNDP2, DNAJC19, LTBP4, PRKCD, LRP1, MATK, IL17F, FABP3, PRKCI, FASLG, IL2RG, FGF7, GFRA3, PLXNB2, RASA1, ADAMTS1, IL4, RXFP1, A2M, HEMK2, OLR1, ING1, CTSD, HPX, APOA1, PSMA1, LY9, MIA, MMP13, CCL13, CNTN2, CXCL10, CAMK2D, CCNB1, HMGB1, CASP10, YWHAB, ZAP70, PRKCZ, CTSC, ANXA5, ADM, APCS, EGF, HK1, CA13, SHC1, SERPINF1, OCIAD1, EPHA2, PDGFRA, SEMA3E, DKK4, LMAN2, GHR, TFF3, CXCL12, PDK1, NAPA, UBE2I, JAK2, CXCL9, HIF1A, SLITRK5, ARG1, LEPR, MFRP, TPM1, CPB2, CNDP1, SEMA5A, CSF1R, CNTN5, ACVRL1, LRRTM1, IL17RD, ENG, APOE, AIF1, HAPLN1, KYNU, IL5RA, RTN4R, RPS6KA5, THPO, CTSS, FAM107A, HP, TNFRSF11B, LMNB1, ERAP1, TNF, H2AZ1, TPI1, ACP1, IL7, FGF5, CCL15, BDNF, TNFSF13B, TNFSF15, WIF1, CAMK1D, FCGR3B, LGALS4, GDF11, BID, LIN7B, SKP1, NTRK2, PAK3, ITIH4, SYNCRIP, B2M, PDE1A, FGF18, CD36, GFRA2, SERPINE2, VWF, S100A9, STAB2, ADAM9, IL6R, RETN, PPA1, FUT5, NRXN3, IL4R, ARSA, PPBP, CD59, PLA2G2A, IGFBP4, PDXK, F3, H3C1, TF, IL33R, CST4, TNFRSF1B, SMAD2, LRIG3, CD226, ABL1, ACY1, CCN2, LILRB2, MMP17, RPSA, PAK6, CDKN1B, DYRK3, CTSE, CKB, PRKCQ, PDGFC, YES1, PLXNC1, PPY, SCT, HINT1, PDGFRB, SERPINE1, FGG, EDAR, YWHAE, PCNA, LAYN, CCL4L1, ERBB4, ANGPT2, GFRA1, PDGFB, CX3CL1, ROR1, IL12RB1, BMP10, MIF, POSTN, CMPK1, GZMB, CAMK2A, LAG3, CADM3, RB1, NOTCH2, TNFRSF12A, FGF9, ACAN, LSAMP, LCK, PRSS22, JAML, CXCL6, CTSF, GNS, ENO1, PLA2G5, NANOG, RBM39, LTF, NRP1, DSC2, NCAM1, SLC25A18, SERPINA1, LGALS3BP, VTA1, ADAMTS5, C7, IL18BP, FGF23, CA6, NAGK, ARPP19, ALCAM, LDHB, GAS1, PEBP1, SERPIND1, CD5L, CA3, DNAJB1, EPB41, PTHLH, CXCL13, STAT3, CST6, SPP1, PF4, CNTN1, RELT, CCN6, CRIPTO, C6, SLPI, PRLR, BST1, DHH, DSCAM, CAMK2B, MST1R, PDPK1, H2BC21, IFNL1, EIF5A, FCGR2A, CTSV, CD84, HSPB1, EPOR, THBS4, OAS1, FGR, MFGE8, IDE, EIF4EBP2
Column: mmc1.xlsx-Appendix_Table_3-Unnamed_1; mmc1.xlsx-Appendix_Table_4-Unnamed_1

Paper: PMC8784626
